Source: Rummagene, which extracts columns of genes from supplementary tables. Genes are given as human symbols even where the study used another organism, and not in the table's order.

Genes (6): IL2 IL3 IL4 IL5 IL7 KRT1
Column: aau4921.nxml--ID
Caption: whole genomes from individuals in the Lake Titicaca region of Peru (fig. S1 and **Table 1**)  Ancient sample sequencing results.mtDNA, mitochondrial DNA; NA, not applicableIL2IL3IL4IL5IL7K1SMP5

Paper: PMC6224175
